Paper: PMC9603086
Source: Rummagene, which extracts columns of genes from supplementary tables. Genes are given as human symbols even where the study used another organism, and not in the table's order.

Column: ijms-23-12105.nxml--DUB
Caption: climbing ability, lifespan and the loss of DA neurons in flies (Figure 2 and **Table 1**)  Deubiquitinating enzymes (DUBs) that regulate Parkin functionUSP8USP13USP33Ataxin 3USP15USP30USP36
Genes (6): USP30, USP13, USP8, USP36, USP33, USP15
